Paper: PMC3435504 (part 5 of 5)
Gene lists read by software from the paper's tables and supplementary files (Rummagene). Names were converted to human gene symbols, whatever the organism studied; row order is not kept.

Column: msb201237-s2.xls-Supp_Table_4c-WT1
Caption: Supplementary TablesSupplementary Tables 1–4, 6
Genes (558): ADAM11 STK39 ZNF821 EFNA5 PKNOX1 PAFAH1B3 TMCC2 SULT1A1 RAB40B PLXNA2 HECW1 GNAI1 INKA2 UBE2I SOCS5 MYH10 MAPRE3 KCNMA1 MTCH1 SIAH1 ARFGAP2 PI4KA LRFN3 LRRC8B ANKRD46 CLTB PITRM1 LSM14B SHTN1 SLC25A22 TMEFF1 PTPN3 GIT1 ARHGEF9 CEP170B NFATC1 CPNE7 TM2D3 MYCBP2 KIAA0232 MATR3 RGS20 ZNF804A NECAB2 ADGRB3 HSP90AB1 NR1D1 ATP8B3 MARK4 AP3M2 DCUN1D2 LSS SLC30A3 HABP4 SPTBN4 YARS1 BASP1 TUBA4A NT5DC3 MAPK6 CALM3 SHANK1 MLLT3 KIF5A GPER1 COX6A1 PEA15 MYO10 DNAJB2 CRTC1 WNT10B FRS3 CCP110 PLXNB1 NAPA PDS5B TUBB4B NPDC1 PKP4 SLC16A2 U2AF2 CADPS2 PPP1R3D COX11 MAPK8IP2 WIZ TESK2 GET1 R3HDM1 IKBKG EZH1 AGAP1 CRYZL1 PTGDS TOX TOLLIP JAG2 FAM162A TRIM62 TRIM37 ANK2 MLLT11 AMOT PRKAR1B B3GAT1 AMOTL2 S100A1 ARNT2 CHST15 CDK5 ZNF787 NDRG3 ZNF580 GPI SMARCD3 ATP6V0E2 HLF AHDC1 TBCD FAM20B CEND1 SLC25A23 PODXL2 DCTN1 RBFOX2 SYT17 ARHGEF17 CIZ1 ATP8A1 EFNB3 DDAH1 ATP1A3 LDOC1 CYP46A1 ZMYM3 IRF2BP1 HPCA PRKAR2B EGR3 SLC2A8 DDN GNAZ FLRT2 UNC13A GGA1 GOT1 ATXN2L CBX6 LDB1 ALDOC STMN3 TMEM74B LPCAT4 CHD3 SPG7 MACIR TMEM59L ATXN2 DHCR24 BCL11A KIF26B VAMP2 ARHGEF3 KLHL26 ACOT7 ZNF34 ABCB9 WNK1 SLC12A5 SEZ6L2 CHST1 SEMA4A P4HTM MAP6D1 SLC8A2 TRAPPC9 ASIC1 MAPK3 NR2F1 WASF1 ARF3 MSRB2 RAB4B P2RX5 TSC1 ANKMY2 RHEB NACAD CAMK2G HCFC1R1 ZNF444 MTPAP CBX2 AGPAT4 RXRA CAMK2B ILF3 HIP1R SELENBP1 TUBB3 RGS4 CDK5R1 AP3B2 GNB5 IL11 FAM171A1 PPFIA3 NR4A2 TNNT1 ENO2 PGAM1 SMARCA2 NXPH3 RALGDS POLR3K CALM1 GNAQ NCDN PLEKHH3 CKB PBX1 HDAC5 RTN2 GPR137 PCNT BCR DENND4B SHC2 CHERP IDI1 ETS2 RHOBTB2 PTPRN CXADR MICAL2 FKBP4 VPS13A TSC22D1 GABARAPL1 MAP1B WASF3 DNM1 PIP5K1C EXOC3 PTK2B FSCN1 DBP CAMK1D WAC SLC1A4 BRD3 TERF2IP GNG3 PPP1R9A RGS7 CACNB3 CA11 HIVEP2 PLCB4 CAMSAP2 MAP3K9 FAM216A LHX6 MDH2 PCDH9 MMD SMAD7 AAK1 PAK6 CCDC92 TCF25 SSX2IP COL9A2 NLGN3 ITPKA TUBG2 GDE1 NUCKS1 MISP SEH1L OLFM1 MEF2C SETD1A SLITRK5 GMEB2 SLC9A6 OGFR ATP2A2 DOCK3 CEP72 HDGFL3 SDR39U1 KLHDC3 CAMK4 PNPLA6 ANAPC13 DUSP8 ACTR3B YWHAH PAK1 ASTN2 TBCC ADRA2A HR HIPK2 IQSEC1 RAB3IL1 PIP4K2C MAPT SLC7A8 SCN1B BLCAP ARPC5L NRGN LARGE1 SIRT3 ARPP19 RABGAP1L NISCH KIF5C ABTB2 RARG GRIN2A RAB11FIP5 FGF12 KCTD2 NEFH CEP68 PITPNM1 XIAP TRIM3 ANTKMT REPS2 TRIM32 PTPN4 CHRD FABP3 RUBCN NR6A1 NRSN2 ULK1 CRLF1 KCNJ4 POP7 RNF44 MFSD6 CRIP2 SPATA20 VAMP1 LHX2 GSE1 PRKCE HIVEP1 CBX4 CUX1 MAP3K10 PLPP2 AVPI1 TFPT NR2C2 MXI1 PRKAG2 TJP2 RABAC1 RPH3A TCEA2 LRFN4 KLC2 RETREG2 SLIT3 CYP26B1 TMEM268 CSNK1G2 INPP5F ADGRB2 DVL1 OPTN SYNGR3 GPR162 C2CD2L RAB26 PDP1 LFNG SLC25A12 PAIP2B SSTR2 KAT6B CLIP3 FASN ENTPD6 STXBP1 NUAK1 HOMER1 FGFR3 CCNA1 MLST8 RTN1 SPIN1 BSCL2 PDE2A CLSTN3 CPEB1 EEF1A2 ASPHD1 CAP2 GFOD1 SPAG9 MMS19 ZNF365 ANKRD12 BAG1 CLSTN1 BDNF SIRPA ZBTB7A LHX1 TESK1 MPP2 NECAB3 CMAS TFAP4 ATG13 BAIAP2 STRN4 RPS6KC1 SRPK2 CNTNAP1 RPS6KA2 UNKL MAP2 TBC1D17 FBXO24 RPL5 RHBDL2 PRR7 CDC42BPB MRTFB SCG5 ATP6V0A1 APLP1 PDE4A SPTBN1 STAU2 ALDOA PSAT1 PLD3 GNAS NPTX1 LRP8 USP5 MYL10 TYRO3 ANKRD28 GAD1 IBA57 ABR RAB15 CRYM ATP9A TEF LPIN1 TNK2 PJA2 SLC17A7 SPATA2L IGF2 MOAP1 OAT TPM3 CASKIN2 FN3KRP SNX27 CUL3 RREB1 PIN1 DCAF11 ENSA FA2H RASL11B MBOAT2 PANK4 FARP1 MTSS2 RAB6B MPP3 NRN1 NR3C2 KCTD13 RAB40C GADD45G CAMK2N1 SEC14L5 BEGAIN NACC2 ATP6V1A FBXO34 KIAA1549L AACS AMPD2 ZNF384 PALM TSPYL2 PRDM2 DDHD2 CIRBP MADD RTN3 SGSM2 RAB3A PLPPR2 ANXA6 NCOR2 NCOA2 CDK5R2 YPEL5 NALF1 PTK6 UPF2 POLR2A CTNNBIP1 DENND5B CTIF PRKCD ACACA HDAC4 TNS2 FAM131A MARF1 MAD2L1BP LIG4 SMPD3 MICU1 DZIP1 PIP4K2B OXR1 ICA1 ABHD14A PPP1R13B CELSR3 ICAM5 NR2F6 SNRNP25 SYT11 TLE5 EIF4ENIF1 FOXJ2 FABP6 SS18L1 PPM1H RUNDC3A EPS15 PPP1R26 RUSC1 HNRNPD ANKS1B DPF1 NR1D2 NR4A1

Column: msb201237-s2.xls-Supp_Table_4c-STAT1
Caption: Supplementary TablesSupplementary Tables 1–4, 6
Genes (320): MUC1 RAB1A SERPINH1 STYXL1 DHRS3 F2RL1 ARID4B CALHM2 CISH MORC3 HSPB1 FZD5 NFIB C1S FBXO5 MAP2K3 POLD2 PNO1 ETV5 HYPK CD9 SP110 EIF4E2 FANCI IRF2 MVP DCLRE1C GCLM MSX1 ZFP36 KIF20A GFUS SEC61G EIF2AK3 ACTMAP NFKBIE OSBPL3 JADE2 PUS3 BRCA1 RIT1 ENO1 MAP3K6 PPCDC SCAMP2 IFNGR2 MT2A PSMA5 ARID5A S100PBP ABCC4 HAUS6 CDC73 HOXA1 POLR2F MTDH MAVS MT1X MX1 VEZF1 ADAT1 TRIM14 HIKESHI HNRNPA2B1 CPEB3 COPZ1 MCUB DIMT1 SLC38A10 RACGAP1 TAF11 PIMREG NPAS2 RBM3 FDXR TGFB3 PGF TOR3A DNAJB1 HAT1 BET1 RHOA CDCA3 RPL18A ZNF140 FPR1 DDB2 CDC20 CRK PHB1 COPB2 P4HA2 TRMU TNC CLPB LAMA5 C3AR1 TIMP2 GSDMD SLC1A5 SKIC8 HOXA10 PAXBP1 TMEM43 C1RL SECTM1 THBS1 PLXNB2 TNIP2 RAP1A UBFD1 NCSTN IGFLR1 TARS1 GADD45B TBL1XR1 SMC6 EMG1 DENND1B IFI35 SGPL1 NRP1 CYBC1 MAP3K14 H2AZ1 COL4A2 SATB2 H2AC6 NMI ZNF227 ASF1B ARF4 COL4A1 SERPING1 RELA TCF4 BPNT2 DYRK2 JUN IL10RB IFNAR2 MAFF PRPF4 NAV2 EGR2 WDR73 USP32 NPC1 CHORDC1 PIBF1 SMCO4 NTAN1 CYP1B1 RPS21 KIF2C GMPPB LSG1 ITGA3 RHBDF1 LRP10 RNF38 FNDC3B RAB27A SOCS2 DDOST MRPL42 ZNF410 MAK16 GOLT1B NUP107 BHLHE40 ETV6 TMEM267 PHLDA3 CHST11 UBE2L6 CBX3 THBS3 AGO2 SLC35D2 SMURF2 HAS2 SPHK1 PDCD6IP DDIT4 MYD88 F3 CD58 FXYD5 CEBPZ TMEM50B PROS1 KLF9 IFT20 MGAT4B SH3GLB1 PRKD2 LPP LGALS3 IRF9 SAP30 THADA S100A3 ZNF200 MYO1C FKBP14 CD63 MIS12 DLG5 ADPGK IRF1 CEP55 PSMB10 BCL6 PIM1 GNAI3 ZCCHC8 ANKHD1 DPP3 CCDC102B FAM120A STK3 TNPO3 H6PD EDEM2 HRH1 CHUK LMNB1 IFRD1 LSM14A IFI30 FKBP1A VAMP4 E2F8 TRABD CASP7 ITPA PRC1 ZC3HAV1 CRY1 GMPPA TSPAN31 MEMO1 MTX1 AUP1 IRF7 DEK LAP3 SND1 BST2 PHF11 VASH2 CCDC47 EFNA1 CBFB EML3 EIF5A2 LGALS1 DDX23 TMEM208 EFCAB14 GAR1 TMEM248 TXLNA NAGLU DDIT3 APOL6 DERL2 TCF12 FUS LGALS3BP PKN1 HNRNPF ESRRA PAIP1 TMSB10 PRIM1 COL11A1 YBX3 IFIT3 SMC4 DTL LIMA1 UEVLD ATP8B1 HSPBAP1 SLC5A3 EIF3I SCP2 ORC2 SERTAD3 PLCG1 APIP PSRC1 DUSP4 IPO4 MLX GLA PHACTR4 FOXC1 ADAMTS1 ZMYM1 CPT2 MYB SOCS3 PTPN2 TGIF1 COA4 RECQL TM4SF1 DDX56 UQCRQ ARF6 SLC67A1 STAT3 INTS9 ARL4C PAPSS2 GSTK1 RPN2

Column: msb201237-s2.xls-Supp_Table_4c-MYCMAX
Caption: Supplementary TablesSupplementary Tables 1–4, 6
Genes (435): PFKFB3 ABCC4 TXLNA IRF9 APRT NOP10 PHB1 ACTMAP YBX3 CDKN2C GOLIM4 HOXB7 PNO1 ZBTB25 EIF4A3 ETV1 DPYSL3 SDF4 BCAT1 SOAT1 TIMM8B QSOX1 XPOT CLCF1 GAA FAH ALDH18A1 RPS2 MED13 HMGN4 IVNS1ABP POU3F2 IGF2BP3 HOXA5 BAX GNS KPNA4 DUSP1 CENPU ATRAID BATF3 ERP29 KLF9 YTHDF1 WASHC4 DESI2 BMP2K EN2 RAD9A THADA SEC23IP ABHD2 MUC1 G0S2 NIP7 MTCH2 NFKBIE PLIN3 CENPM AGO2 LMNA GNB2 BTF3 UBFD1 STEAP3 GALNT2 TCN2 SP100 SHMT2 BCL3 NECAP2 EEF1D KDM3A DUSP5 GPX1 HOXA1 GNL2 FJX1 KLF11 ANKHD1 NME4 BHLHE41 ADSL EIF4A1 IGF2R FKBP10 PUM3 CAD GALNS MTERF3 STX6 EIF4E SLC22A4 PRDX6 RRAGC ATP6V1G1 RPA1 EFEMP2 QTRT1 HLCS SLC38A2 DRC9 HNRNPF SLC2A4RG PLK1 TSPAN4 SDC1 NPAS2 UCP2 HPS5 ESRRA RGS19 GLA POLR3D HMGA2 NAGLU MBTD1 CTSD BUD31 RFC4 NRBF2 AEBP1 AMDHD2 FLII NOD2 IGFBP6 SERF2 CNIH1 DNAAF5 DOLK ID2 TMC6 NUBP1 ABCA1 CHD9 HES1 TMEM248 AFF4 NT5DC2 AIDA EIF4G1 SHLD2 TKT PKN2 PICALM MCM2 TGFB2 GBE1 CENPF PDCD6IP HSPBAP1 MAN2A1 USP32 FBXO5 ZFYVE26 MEX3D ENG NFIB SHC1 SRBD1 RPP40 POLE3 TXNRD1 UBTD1 GNG12 TOR4A CDK2 ABCC1 ITPKC EIF4EBP1 JADE1 QTRT2 TIMELESS PDIA4 NXT2 TFB2M MET XBP1 ADAM10 CHST12 DPH2 MEX3C SIAH2 PHF20 DAD1 DEPDC1 KLF12 UTP6 SOCS2 RAB11FIP1 MED28 STAT3 ATP6V0E1 CANX GADD45B MEPCE APEX1 TMED10 RAI14 METTL1 GNL3 BHLHE40 CDK4 EIF3J SLC39A8 AIMP2 GMPPA CASP8 MVP ITGA2 PGAP6 U2AF1 CD320 TRIP6 SEC24A SOD2 AKR1A1 PTEN MGAT1 SFT2D2 H2AZ1 SLC39A1 E2F5 HTRA1 TMEM51 HOXA4 ITGA6 WEE1 ALDH3A2 IMPA2 CCDC47 CORO1B CAST ANP32B EEF1AKMT3 IKBKB SLC25A13 ARL4A AGPAT5 ZFP36L2 NDUFS6 TM9SF4 UBE2C HEATR1 ATIC SLC61A1 SH2B3 WDR43 IPO4 SSR1 TAGLN2 FOXM1 SEC61G RHOG PGPEP1 ENTR1 MYL12A CHSY1 KLF6 CYP20A1 ISG20 FKBP9 TNFRSF21 LPP MCM7 MLPH KCNN4 P3H4 GNPDA1 DDX39A COPZ1 ALG3 DCPH1 DBI PODXL P3H2 ARF6 LRRC59 ITPA FKBP5 ATF1 PLCG2 NEMP1 TRMO MED13L PKN1 MYDGF CORO1C PEPD BCL6 DCTN4 ITGB2 SLC36A1 POLR3E AGBL5 DIMT1 DVL2 FAM174C PNPO MKLN1 CD164 CDV3 CLN3 S100A6 PUS7 EOGT CDCA4 WIPI1 VASP RAB29 CAPN7 IFI30 RPL13A PDIA5 SLC33A1 RAP2C ANKRD40 HSP90B1 DAZAP1 GYG1 CLINT1 SOX12 PPP1R14B POLD2 ZIC1 MAP3K8 POLD4 PAK1IP1 ZBTB1 UBE2L6 POLR2L FNDC3A SLC20A1 UNG SNX5 MSH6 DDX31 HERPUD1 CUL4A MAFF NOL8 LAMP1 DDX5 XYLT2 CEBPB GSDME TNFAIP3 ZZZ3 ZBTB10 SAYSD1 MAX HEXA AATF ZNF593 GANAB KIF20A FLVCR2 TMED1 RCBTB1 OSGEP SCO2 LMNB1 CBFB NUP50 NOC3L HMBS CCNB1 NOTCH1 SLC39A14 INTS6 ARMCX6 NFIC DUSP3 GPRC5A TEAD4 SLC26A2 TMED3 DPAGT1 CD63 SCPEP1 PABPC1 REXO2 NUCB2 RCAN1 NME2 PLP2 TAF12 HIF1A NUP153 ARPC5 TRPS1 CTSA ACY1 GLRX3 TOP1 LAP3 STK17B MRPL15 ROBO1 HILPDA HMOX1 SSR3 WSB1 TLE3 HNRNPA1 GUSB NECTIN2 RAB31 BFAR KHDRBS1 SPHK1 STAB1 CTSB RAB7A TRAF1 NFE2L3 UGDH PTBP1 EN1 LDHA TCIRG1 G6PC3 WDR26 LSM14A PDLIM2 SREK1 HSPE1 RBPMS EIF3A PAWR BMI1 MAPRE1 ABL1 QKI BLVRB

Column: msb201237-s2.xls-Supp_Table_4c-miR-654
Caption: Supplementary TablesSupplementary Tables 1–4, 6
Genes (40): KIF21B KIAA0930 CALM3 CNTFR KCTD15 MLF2 MNT SPOCK2 SETBP1 WNT11 PDE4DIP JAG2 ZER1 CTDP1 MPP2 CBX7 RTN3 UBE2M PTPRA BCL7A PLD3 DCX ZNF362 GRIN1 YWHAH ITM2C DGKB ATG2A AMPH KCNMA1 SYBU CHD3 DNAJB5 GABRA4 CIT L1CAM NRGN KMT2A CLIP3 PALM

Column: msb201237-s2.xls-Supp_Table_4c-miR-769-5p
Caption: Supplementary TablesSupplementary Tables 1–4, 6
Genes (34): TNPO2 NTRK3 WDR37 CYP26B1 KMT2A YPEL5 RCAN2 TBR1 NNAT MACROH2A2 CEMIP FRMPD4 EPB41L4B ERC2 PKNOX2 CPEB1 SYP CIT AKT3 FAM53B ELK1 ADGRL1 MSL1 ADGRL3 SET WDFY3 YWHAE WIPF2 FAM110B ATP2B2 SH3GL2 TET3 SMAD3 DLG2

Column: msb201237-s2.xls-Supp_Table_4c-CEBP
Caption: Supplementary TablesSupplementary Tables 1–4, 6
Genes (114): RPL11 NUP98 RPN1 GADD45B ALG12 LPP OAS1 HOXA5 MCL1 NNMT PHF21A SEC61A1 HOXA10 HSPBAP1 STOM TMT1A CHST11 MINDY1 H2AC8 FRYL VEZF1 MYB NUMB NOL11 QTRT2 BICD1 ARL4C MAP2K3 CENPU AFG2B SYNPO PALS1 SRGN BARD1 MEPCE EPS8 JADE1 RPL29 BMPR1A GALNT6 IFNAR2 LPAR6 SP1 HK2 PRR11 PDK1 SOWAHC TRIB2 ANXA1 SDC1 ILF2 TTC31 SAXO6 JADE2 CRELD2 DDIT3 STAT5A NOC3L TNRC6B VGLL4 PLOD2 JMJD6 MMP2 E2F8 HS2ST1 AHNAK BUB1B BACE2 CLPX LAMP2 TRIP10 MIPEP LIPG ARAP3 NFIB SSR1 SLC16A1 PSMC3IP IFIT2 XKR8 RPL14 DAPK3 ZFP36L2 VDR RSRP1 HOXC10 PLIN3 CUL4A SNAI2 FST PLCG1 AXL TOM1L1 CDK2AP1 OSMR CTSD PPM1J RAB20 GNG12 NT5DC2 PFN1 CCNJL MAP4 ANK1 ITGA5 JUNB ETAA1 RCN1 PRMT3 HACD1 UBE2E1 TBK1 SOX2 GYS1

Column: msb201237-s2.xls-Supp_Table_4c-miR-495
Caption: Supplementary TablesSupplementary Tables 1–4, 6
Genes (149): CAMK2A ABLIM3 GPM6A ATP2B2 BCL11A PER2 KHDRBS3 BEX1 PPP3R1 EMX2 SKI RERE OSBP SENP5 CYP26B1 REEP1 SLC12A5 TET3 LARGE1 MORF4L2 KIAA1549L PPP3CA PCDH9 THSD7A MYT1L KAT6B GPR22 LEMD3 ABCA2 RBFOX2 LIMCH1 KHDRBS2 WIF1 PFN2 MBNL2 BICRAL PCDH8 NRXN3 ZFYVE9 PCMT1 ATP2B1 PTPRD INPP5F RIMS1 CNTN2 SHANK2 PORCN HTATSF1 JAG2 TOX SCD XYLT1 MPPED2 RIMBP2 EPS15 ZBTB18 ATP8A2 NSG2 KIAA0408 RAI2 ARID4A LHX6 MLLT3 DCAF6 RAB2A CAND1 SCN8A BCL11B FAM184A GRM7 LRP1B ZNF638 PPARGC1A NRXN2 ARHGEF12 CHN2 BDNF ILF3 PTPRA NCOA1 LHX2 HMGCR CELSR3 NTM CDH13 SLC9A6 ALCAM ERBB4 GRK3 DIP2C WNK1 PCDH17 PAK5 AQP4 SNCA CBFA2T2 VPS13D GSE1 PLP1 PCDHA12 TFAP4 PLXNA2 KIF5C PEAK1 MINAR1 GRIA3 CAMSAP2 TMEM47 SCN3A PSD3 CTNND2 RPRD1A BAIAP2 NFAT5 HIVEP2 MAPK6 DGKB ANK2 NEUROD6 ZMYND11 RAPGEF2 SLC26A4 PPME1 RALGPS1 C1orf21 CSTF3 CCDC92 PHLPP1 RAP1GAP2 PRKAA2 DPP8 R3HDM2 NKRF SHTN1 ST18 INPP5A CSPG5 SSX2IP NPTN TMEM183A DRP2 CAMK2G PLPPR4 RUNX1T1 ADGRB3 SATB1 ZNF804A FLRT2 COQ10B

Column: msb201237-s2.xls-Supp_Table_4c-miR-25
Caption: Supplementary TablesSupplementary Tables 1–4, 6
Genes (154): LRRC20 ERC2 GRIA3 PDS5B MYO5A DLGAP2 SLC25A36 PTPRD CALM3 PITPNA SNAP91 LONRF3 LGALSL NEFH PCDH9 KLHL3 NSMF WDFY3 MYCBP2 SYN2 PLEKHA1 NSG1 CLDN11 G3BP2 ADD2 NECAP1 SLC17A6 PIP4K2C SCN3A TEF HECW1 PRKCE SORL1 GRIA1 C21orf91 NFAT5 SNN BCL11B ABCG4 PANK3 DCX DCAF8 RGL1 RIMBP2 KCNJ3 MGLL PRKAR2B CHGA PTPRK NSF CPEB1 TRIM36 STK39 RNF44 NLK SPTBN4 UPF2 CTNNBIP1 PCDH11X PEAK1 ZBTB18 MOAP1 BCL11A NCOA1 TACC2 ITPR1 S1PR1 MMD NPTN EVI5 HERC2 TRAF3 TTC9 ARHGEF17 ATRX SRPK2 MAP1B PER2 SLC12A5 B3GALT2 CEP41 HIVEP1 AHCYL1 SLC6A1 PIK3R3 MARK1 ADCY3 CDKN1C MAP2K4 TECPR2 RAD21 FMR1 SMAD7 CIT WWC1 MACIR MARF1 NEFL SH3PXD2A UGP2 SPHK2 RPS6KA4 SLC24A3 PHLPP2 ADGRB3 VAMP2 CDK16 KLHL18 BCL2L11 RYR3 ESRRG ELOVL4 TMCC1 NOMO2 CDH10 PTPRO ZFYVE21 CEND1 ZNF804A SYNJ1 ADAM23 TSC1 NPTX1 BSN TULP4 DCAF6 KCNK10 PLEKHB2 GRM7 PPP1R9A SYNDIG1 WWP2 DYNLT3 MBOAT2 GPM6A PDZD2 PIP5K1C ULK1 SOBP SSBP3 INSIG1 CAMKK2 RBFOX2 GRAMD1B ZFPM2 NEFM ZNF512B KCND2 CDC42 CBFA2T3 FBXW7 MYT1L SLC7A6 LIMCH1

Column: msb201237-s2.xls-Supp_Table_4c-miR-140
Caption: Supplementary TablesSupplementary Tables 1–4, 6
Genes (78): ACVR1 OSTM1 HNRNPH3 MAP3K8 PPP1CC SLC38A2 ZNF654 ZEB2 TNFRSF12A STAG1 HNRNPA2B1 ABCC4 BTG1 RNF19A SPRY1 NKIRAS2 BCL9 WIPF1 PFKFB3 RPS6KB1 DDX3X EFNB1 CUL4B PFN1 MGAT1 CSK CAPZA1 SIRAL2 ACTN4 CHD4 NUTF2 SOX4 ZIC1 SLC25A13 FAT4 SNX2 DCUN1D4 BAZ2B CALD1 NAV3 VAMP3 ADAM9 PDGFRA ATF3 SLF2 MBNL1 TMEM260 FZD5 EYA2 ARID1A DTNA RRP15 ZBTB10 LMAN1 USP34 OGT CEBPA IGFBP5 FAM120A MMP13 JAG1 ADAMTS5 CHD8 CREB5 BNC2 VEGFA MEX3C CSNK1G3 GYS1 YES1 FAT1 DPP4 TAF5 BACH1 AFF2 ZNF148 MED13 TAB2
